Source: Rummagene, which extracts columns of genes from supplementary tables. Genes are given as human symbols even where the study used another organism, and not in the table's order.

Genes (5): MT-CO3, MT-ATP6, MT-ND1, MT-ND5, MT-ND2
Column: v1.xml-TABLE_I-Codon_amino_acid_change

Genes (5): MT-ND1, MT-CO1, MT-ND3, MT-ATP6, MT-ND2
Column: v1.xml-TABLE_II-Gene_affected

Genes (6): MT-ND4, MT-ND2, MT-ATP8, MT-ND5, MT-ND1, MT-CYB
Column: v1.xml-TABLE_III-Gene_affected

Paper: PMC5741292
